Paper: PMC10623963
Source: Rummagene, which extracts columns of genes from supplementary tables. Genes are given as human symbols even where the study used another organism, and not in the table's order.

Column: CPR-56-e13486-s001.docx-0-Gene_Name
Caption: was cloned into the Cas9 expression vector (SH100, GeneCopoeia, Maryland) by replacing the original AAV**S1**  Data S1. Supporting information  Click here for additional data file
Genes (10): EPOR GAPDH GATA1 GATA2 KLF1 MIXL1 NANOG POU5F1 RHCE SOX2
